Paper: PMC10258318
Source: Rummagene, which extracts columns of genes from supplementary tables. Genes are given as human symbols even where the study used another organism, and not in the table's order.

Column: DataSheet_2.docx-1-Protein
Caption: CC subjects. List of proteins analyzed in each pathway found in Tables S2 – **S5**  Proteins associated with the enriched WP term “IL3 signaling pathway”  Click here for additional data file
Genes (81): CLEC2D, TREM1, KLRB1, PVR, LILRA1, CLEC4G, FCGR2B, MICA, CD1D, COLEC12, LILRB1, ITGB7, LILRA2, KLRC1, NPDC1, COL2A1, HLA-C, CD22, LAIR1, CD1A, LILRB5, CD200, SIGLEC7, C3, SIGLEC12, NCR1, FCGR1A, CD160, HLA-G, NCR3LG1, KIR2DL3, NCR2, LILRB4, SLAMF6, SIGLEC11, ICAM5, KIR2DS2, OSCAR, ULBP1, JAML, CD40LG, CD81, ICAM1, KIR2DL1, ICAM3, LILRA6, CD247, CD3G, CXADR, MADCAM1, KIR2DL4, ULBP3, SIGLEC9, CD34, CD300A, ITGB1, TREM2, PIANP, CD300LG, SLAMF7, CRTAM, HLA-E, LILRB2, NECTIN2, ITGB2, CD3E, SH2D1A, SFTPD, CD33, LILRA4, CD300C, CD226, CDH1, ICAM4, CLEC2B, TREML1, LILRA5, SELL, ICAM2, SIGLEC6, SIGLEC5

Column: DataSheet_2.docx-2-Protein
Caption: CC subjects. List of proteins analyzed in each pathway found in Tables S2 – **S5**  Proteins associated with the enriched WP term “IL3 signaling pathway”  Click here for additional data file
Genes (78): METTL3, GOLGA7, TPT1, EED, BOLA1, GCLM, MCTS1, MPG, CYCS, REXO2, PRKAR1B, AXIN2, KIFBP, CNPY4, BAG5, AHCY, EIF4B, GUSB, DNAJC19, HS2ST1, NEURL4, ANKRA2, PZP, EMC8, YARS1, PYCR1, C4orf36, TRAPPC5, P2RX6, DDI2, DLAT, H2AC11, MRFAP1L1, BIRC2, DDIT4, PSMB6, TCEA1, TIMM23, TPD52L1, LSM4, HAX1, ANTKMT, H2BC12, CHEK1, VAMP8, DLD, H2BC21, CHAC1, CSNK1G2, PCK2, ASNS, CDKN2C, KIAA2013, PKN2, CYB5D2, H1-2, WFDC3, IARS1, MPC1, MBD4, SENP8, BET1L, H1-10, NUDT9, CDK2AP2, MAP4K1, EEF1G, RIC8A, PBRM1, MZF1, HAT1, TXNL1, SELENOF, DPY30, NFKBIA, NDE1, DPH5, SLC3A2

Column: DataSheet_2.docx-3-Protein
Caption: CC subjects. List of proteins analyzed in each pathway found in Tables S2 – **S5**  Proteins associated with the enriched WP term “IL3 signaling pathway”  Click here for additional data file
Genes (48): JAK2, MSN, IL6ST, TYK2, CA1, AIP, IL12RB2, VAMP7, PPIA, EBI3, HNRNPA2B1, LCP1, CDC42, SOD2, IL27RA, HSPA9, GSTO1, P4HB, IL23R, STAT3, IL12RB1, CAPZA1, MIF, ANXA2, IFNG, BOLA2, SNRPA1, CFL1, IL12B, ARF1, PDCD4, GSTA2, TALDO1, RALA, PSME2, TCP1, SOD1, LMNB1, CRLF1, MTAP, CNN2, STAT1, IL10, CANX, HNRNPDL, HNRNPF, PITPNA, SERPINB2

Column: DataSheet_2.docx-4-Protein
Caption: CC subjects. List of proteins analyzed in each pathway found in Tables S2 – **S5**  Proteins associated with the enriched WP term “IL3 signaling pathway”  Click here for additional data file
Genes (43): IL5RA, STAT3, CD86, INPP5D, IL3, YWHAB, LYN, HCK, MAPK3, RAF1, BCL2L1, CBL, GRB2, CSF2RB, VAV1, PRKACA, PTPN6, IL3RA, JUN, CRKL, PTPN11, RAPGEF1, JAK2, YWHAQ, HRAS, MAP2K1, MAPK8, MAPK1, AKT1, FYN, CD69, SRC, CXCL8, SYK, ENPP3, SOS1, STAT5A, BCL2, SHC1, BAD, TGFB1, PIK3R1, STAT5B
